Gene lists read by software from the paper's tables and supplementary files (Rummagene). Names were converted to human gene symbols, whatever the organism studied; row order is not kept.

Genes (21): ADSL, ADSS2, ACACA, SLC5A3, PPAT, SLC2A13, DHODH, PAICS, CAD, TYMS, ATIC, SLC7A6, RPIA, DHFR, UMPS, CRLS1, KDSR, SPTLC3, CEPT1, PFAS, PGS1
Column: rsos.220633.nxml-Table_2-gene
Caption: set of 21 one-target genes with the highest hierarchical fitness among 1104 feasible candidates (**table 2**)  Top 21 one-target genes obtained using the ACTD framework. ηTR and ηMD denote the cell mortality grade for treated CA cells and the overall metabolic deviation grade for perturbed HT cells for CA and HT templates, respectively. ‘N/D’ is the cell death number (N) divided by the total number of head and neck CA cells (D) used for the test from DepMap. ‘no. drugs’ denotes the number of drugs retrieved from DrugBank that modulate each geneRPIADHODHPGS1CADSLC7A6SPTLC3KDSRCRLS1UMPSATICPFASTYMSPAICSACACAPPATADSS2ADSLDHFRSLC2A13SLC5A3CEPT1

Paper: PMC9597175
